Gene lists read by software from the paper's tables and supplementary files (Rummagene). Names were converted to human gene symbols, whatever the organism studied; row order is not kept.

Genes (9): AP3B2, DGKI, GDNF, GNG12, GPR15, MYO18A, OR2H1, PANX2, SLC45A4
Column: 41698_2024_Article_605.nxml-Table_2-Gene

Genes (9): DGKI, GDNF, GNG12, GPR15, PIK3CG, RUBCNL, SLC45A4, TMEM67, ZNF606
Column: 41698_2024_Article_605.nxml-Table_3-Gene

Genes (20): BAALC, BMP6, CCDC107, CD96, CPNE7, DMTN, DPP7, EFEMP2, GPD2, JCHAIN, MARCO, NTRK1, RASSF3, RPL3L, RYR3, SBSPON, SCG5, TESK1, TFPI2, TMEM119
Column: 41698_2024_Article_605.nxml-Table_4-Symbol

Genes (12): BAALC, BMP6, CD96, DMTN, EFEMP2, FMO3, GPD2, NTRK1, RPL3L, RYR3, SCG5, TFPI2
Column: 41698_2024_Article_605.nxml-Table_5-Symbol

Paper: PMC11162452
